Paper: PMC11277019
Source: Rummagene, which extracts columns of genes from supplementary tables. Genes are given as human symbols even where the study used another organism, and not in the table's order.

Column: ijms-25-07532.nxml-Table_5-a_Probe
Genes (7): CDKN2A CKS1B CSF1R ERBB2 FGFR3 MET SMAD4
